Paper: PMC9165518
Source: Rummagene, which extracts columns of genes from supplementary tables. Genes are given as human symbols even where the study used another organism, and not in the table's order.

Column: ADVS-9-2106075-s002.xlsx-Table_S4-Table_S4_All_extracellular_matrix_components_identified_in_the_16_day_human_organoids_by_single_cell_transcriptome
Caption: lighter and local lesions were sclerotic and atrophic, with a center slightly concave (Figure **S1**)  Supplemental Table 1  Click here for additional data file
Genes (212): CTSK, IGFBP4, COL16A1, NTNG1, SEMA6A, COL26A1, AEBP1, SERPINE1, IGFBP3, EFEMP2, IGF2, LGI1, COL9A1, COL6A2, COL21A1, SEMA6D, AREG, COL14A1, GDF15, FN1, OGN, CTSD, PDGFA, IGFBPL1, ST14, TGFB2, ADAMTSL2, ANXA6, FGF13, ADAMTS6, HBEGF, COL18A1, MUC15, TIMP3, COL5A2, BMP4, WNT7B, CST6, S100A16, TNFSF15, ITIH5, PDGFD, LOX, GPC4, MXRA5, SEMA3D, COLEC12, LGALS1, WNT10A, MMRN1, EDIL3, MMP14, PLXNA1, SDC4, FST, PLXNA3, S100A10, COL25A1, COL1A1, S100A14, P4HA1, MFAP2, MUC12, NELL2, IGF1, BDNF, DCN, PRSS12, FRZB, MMP2, ANXA1, THBS3, ELN, SMOC2, PXDN, CSTB, EYS, FSTL1, HMCN1, S100A13, S100A11, COL11A1, ANXA2, THBS1, GPC2, GPC6, IGFBP7, FREM1, ADAM11, CLEC11A, SEMA3A, PTN, COL1A2, VEGFA, SCUBE3, ADAMTS9, LAMA5, BMP7, COL23A1, PCSK5, CST3, SEMA6B, RSPO2, PLAU, WNT6, BGN, FBLN2, INHBA, SULF1, ANXA7, MATN2, MFAP4, PGF, CTHRC1, LAMC1, BMP5, RSPO1, SFRP1, COL9A2, FBN2, TNC, FSTL3, EGFL6, FBN1, CXCL12, NRG1, SERPINF1, CRELD1, FGF18, WNT8B, ADAMTSL3, EGFL7, MMP11, CXCL14, ADAMTS19, MATN4, SERPING1, COL12A1, POSTN, VCAN, LUM, ISM1, PARM1, EGFL8, S100A4, COL4A6, LAMA4, MDK, ANXA5, SPON2, S100A6, ANXA11, PAPPA, EMILIN1, CTSB, COL17A1, ADAM12, COL8A2, S100A9, LAMB1, COL2A1, PCOLCE, COL5A1, SULF2, TIMP1, GPC3, LOXL1, CCL2, IGFBP5, PLAT, PDGFC, COL6A3, RSPO3, CTSV, WNT4, WFIKKN1, CTSL, SLIT2, WIF1, ADAMTS20, CTSH, ADAMTS1, ADAMTS18, COL24A1, COL3A1, SERPINE2, COL9A3, TGFBI, SPARC, FGF17, NDNF, SPOCK3, LTBP1, LTBP4, COL6A1, S100B, SFRP2, HTRA1, SEMA3E, FGFBP3, FBLN5, SERPINH1, ADAMTS7, SERPINB6, SPP1, ANXA4, FBLN1, GDF11, ANXA3, TGFB3, C1QTNF7, LGALS3
